Gene lists read by software from the paper's tables and supplementary files (Rummagene). Names were converted to human gene symbols, whatever the organism studied; row order is not kept.

Genes (11): CARD11, CD79B, CDKN2A, CDKN2B, CIITA, ETS1, H1-3, MYD88, SMO, SOCS1, TNFAIP3
Column: oyac190_suppl_supplementary_material.docx-0-Gene
Caption: CARD11, and TNFAIP3, with genomic alterations detected in SMO, CIITA, ETS1, HST1H1D, and SOCS1 (**Supplementary Table S1**)  Click here for additional data file

Paper: PMC9847534
